Paper: PMC9806296
Gene lists read by software from the paper's tables and supplementary files (Rummagene). Names were converted to human gene symbols, whatever the organism studied; row order is not kept.

Column: JCMM-27-15-s005.xlsx-Sheet1-Unnamed_1
Caption: used as the housekeeping gene. The sequences for primers used are listed in Table **S1**  Table S1  Click here for additional data file
Genes (13): FUBP3, NODAL, EXOSC2, TFAP2B, FNBP1, TNS4, PAK1, SMARCB1, GAPDH, PROX1, TAL2, HEY2, ASS1

Column: JCMM-27-15-s001.xlsx-Sheet1-Unnamed_1
Caption: 1 (FNBP1), and SWI/SNF Related Matrix Associated Actin Dependent Regulator of Chromatin (SMARCB1) (Table **S2**)  Table S2  Click here for additional data file
Genes (5): FUBP3, ASS1, SMARCB1, EXOSC2, FNBP1
